Paper: PMC3110636
Source: Rummagene, which extracts columns of genes from supplementary tables. Genes are given as human symbols even where the study used another organism, and not in the table's order.

Column: v1.xml-Table_2-Gene
Genes (5): TDP2 DNAAF4 KIAA0319 DCDC2 FOXP2
